Gene lists read by software from the paper's tables and supplementary files (Rummagene). Names were converted to human gene symbols, whatever the organism studied; row order is not kept.

Genes (21): JUNB, MX1, MTSS1, TMEM70, FTH1, IFI27, RPS27, RSAD2, IFIT3, TRIM22, KLHL14, PTGDS, HERC6, CLEC10A, RPLP2, PRF1, LTB, FOS, RPS6, RPL41, TNFSF10
Column: 41591_2020_799_MOESM3_ESM.xlsx-Supplementary_Table_4_P2-Unnamed_13
Caption: known lineage markers and previously published datasets (Extended Data Fig. 1e,f and Supplementary Table **3**)  Supplementary Tables 3–10

Genes (18): RPS15A, RPL26, RGS1, KLF6, CDKN1C, RPL32, PARP9, IFIT3, TGFBR3, MNDA, AQP3, GPR183, XAF1, IGLL1, CD8A, SLFN5, RPS19, TMSB4X
Column: 41591_2020_799_MOESM3_ESM.xlsx-Supplementary_Table_4_P2-Unnamed_14
Caption: known lineage markers and previously published datasets (Extended Data Fig. 1e,f and Supplementary Table **3**)  Supplementary Tables 3–10

Genes (16): ZNF683, STAT1, EIF2AK2, RNF213, FTL, FGFBP2, NOSIP, RPS14, GADD45B, RHOC, EREG, RPL34, RPS16, TIPIN, GPR183, HERC5
Column: 41591_2020_799_MOESM3_ESM.xlsx-Supplementary_Table_4_P2-Unnamed_15
Caption: known lineage markers and previously published datasets (Extended Data Fig. 1e,f and Supplementary Table **3**)  Supplementary Tables 3–10

Genes (16): RPL10, GZMB, PSME2, FCGR3A, RGS2, PTGS2, C1orf162, IFI16, IFI6, SAMD9L, RPS20, DNAJB1, RPL13A, RPS23, CD28, RPL41
Column: 41591_2020_799_MOESM3_ESM.xlsx-Supplementary_Table_4_P2-Unnamed_16
Caption: known lineage markers and previously published datasets (Extended Data Fig. 1e,f and Supplementary Table **3**)  Supplementary Tables 3–10

Genes (14): B2M, XAF1, NFKBIA, DDX60, GZMH, RPL14, RPL35A, MX1, RPL13, CTSS, HES1, RPS13, FOXP1, LGALS3
Column: 41591_2020_799_MOESM3_ESM.xlsx-Supplementary_Table_4_P2-Unnamed_17
Caption: known lineage markers and previously published datasets (Extended Data Fig. 1e,f and Supplementary Table **3**)  Supplementary Tables 3–10

Genes (14): IFI44L, PDE4B, DNAJB14, ACTG1, CXCL8, UBC, IFIT1, RPS14, RPS4X, ZFP36L2, GNLY, EVI2B, PTP4A2, TSC22D3
Column: 41591_2020_799_MOESM3_ESM.xlsx-Supplementary_Table_4_P2-Unnamed_18
Caption: known lineage markers and previously published datasets (Extended Data Fig. 1e,f and Supplementary Table **3**)  Supplementary Tables 3–10

Genes (13): RPL38, RPS25, RCAN3, EIF1, RNF213, TKT, IER3, NKG7, IFITM3, HLA-DRA, RPS18, CUX1, IFI27
Column: 41591_2020_799_MOESM3_ESM.xlsx-Supplementary_Table_4_P2-Unnamed_19
Caption: known lineage markers and previously published datasets (Extended Data Fig. 1e,f and Supplementary Table **3**)  Supplementary Tables 3–10

Genes (15): SLC2A6, SPN, SEC11C, RPL34, EEF1A1, ISG15, RPS8, ANXA2, S100A4, NAMPT, RPS15A, RHOB, CCL5, RPL31, OAS1
Column: 41591_2020_799_MOESM3_ESM.xlsx-Supplementary_Table_4_P2-Unnamed_20
Caption: known lineage markers and previously published datasets (Extended Data Fig. 1e,f and Supplementary Table **3**)  Supplementary Tables 3–10

Genes (9): DIS3, RPS16, VMO1, NCOR2, NLRP3, RPL3, RPS13, PFN1, MARCKS
Column: 41591_2020_799_MOESM3_ESM.xlsx-Supplementary_Table_4_P2-Unnamed_21
Caption: known lineage markers and previously published datasets (Extended Data Fig. 1e,f and Supplementary Table **3**)  Supplementary Tables 3–10

Genes (11): RPS3, CCL3, APOBEC3A, RPS3A, FLII, ICAM2, DENND5B, TMSB10, RPL13, TMSB4X, RPL32
Column: 41591_2020_799_MOESM3_ESM.xlsx-Supplementary_Table_4_P2-Unnamed_22
Caption: known lineage markers and previously published datasets (Extended Data Fig. 1e,f and Supplementary Table **3**)  Supplementary Tables 3–10

Genes (10): RPS12, CNN2, FTL, RPL18A, RPL31, ISG20, RPS27A, ZFP36, RPS5, APOBEC3B
Column: 41591_2020_799_MOESM3_ESM.xlsx-Supplementary_Table_4_P2-Unnamed_23
Caption: known lineage markers and previously published datasets (Extended Data Fig. 1e,f and Supplementary Table **3**)  Supplementary Tables 3–10

Genes (10): PPP1R15A, IFI27, RPL31, RPL19, RPS25, FAU, RPS4X, YBX1, HSP90B1, SELL
Column: 41591_2020_799_MOESM3_ESM.xlsx-Supplementary_Table_4_P2-Unnamed_24
Caption: known lineage markers and previously published datasets (Extended Data Fig. 1e,f and Supplementary Table **3**)  Supplementary Tables 3–10

Genes (10): RPL11, GADD45B, LYZ, HERC5, CD52, ARHGDIB, XRN1, RPL36, RPL21, RPS11
Column: 41591_2020_799_MOESM3_ESM.xlsx-Supplementary_Table_4_P2-Unnamed_25
Caption: known lineage markers and previously published datasets (Extended Data Fig. 1e,f and Supplementary Table **3**)  Supplementary Tables 3–10

Genes (9): PSAP, ID2, TXNIP, IFI44, TIPIN, RPL35, RPLP0, F5, SOX4
Column: 41591_2020_799_MOESM3_ESM.xlsx-Supplementary_Table_4_P2-Unnamed_26
Caption: known lineage markers and previously published datasets (Extended Data Fig. 1e,f and Supplementary Table **3**)  Supplementary Tables 3–10

Genes (9): RPS14, IFI30, LGALS1, JCHAIN, CXCL10, RPL18A, RPS12, NCOR2, CD2
Column: 41591_2020_799_MOESM3_ESM.xlsx-Supplementary_Table_4_P2-Unnamed_27
Caption: known lineage markers and previously published datasets (Extended Data Fig. 1e,f and Supplementary Table **3**)  Supplementary Tables 3–10

Genes (10): SYNE1, TBC1D1, CD83, RPL19, POU2F2, COX6C, ATM, RPS29, SSR4, PARP14
Column: 41591_2020_799_MOESM3_ESM.xlsx-Supplementary_Table_4_P2-Unnamed_28
Caption: known lineage markers and previously published datasets (Extended Data Fig. 1e,f and Supplementary Table **3**)  Supplementary Tables 3–10

Genes (9): JUN, NFKBIZ, RPL19, CCR7, PYHIN1, IFI27L1, NDUFA1, AIF1, MZB1
Column: 41591_2020_799_MOESM3_ESM.xlsx-Supplementary_Table_4_P2-Unnamed_29
Caption: known lineage markers and previously published datasets (Extended Data Fig. 1e,f and Supplementary Table **3**)  Supplementary Tables 3–10

Genes (8): CD3G, C1QB, RPL9, RPS15A, RPS18, IFI27L2, RPLP0, GADD45B
Column: 41591_2020_799_MOESM3_ESM.xlsx-Supplementary_Table_4_P2-Unnamed_30
Caption: known lineage markers and previously published datasets (Extended Data Fig. 1e,f and Supplementary Table **3**)  Supplementary Tables 3–10

Genes (7): RPS18, RPLP1, JCHAIN, RPL31, RPS19, CCL3L1, LTB
Column: 41591_2020_799_MOESM3_ESM.xlsx-Supplementary_Table_4_P2-Unnamed_31
Caption: known lineage markers and previously published datasets (Extended Data Fig. 1e,f and Supplementary Table **3**)  Supplementary Tables 3–10

Genes (6): RPL34, RPL10, RPL27, CYP1B1, RPL11, CD69
Column: 41591_2020_799_MOESM3_ESM.xlsx-Supplementary_Table_4_P2-Unnamed_32
Caption: known lineage markers and previously published datasets (Extended Data Fig. 1e,f and Supplementary Table **3**)  Supplementary Tables 3–10

Genes (7): HIF1A, UQCRQ, RPS27, RPL15, OTOF, IGLL5, IL7R
Column: 41591_2020_799_MOESM3_ESM.xlsx-Supplementary_Table_4_P2-Unnamed_33
Caption: known lineage markers and previously published datasets (Extended Data Fig. 1e,f and Supplementary Table **3**)  Supplementary Tables 3–10

Genes (7): RPS13, CD2, CTSS, JUNB, RPL13A, RPL21, PLAC8
Column: 41591_2020_799_MOESM3_ESM.xlsx-Supplementary_Table_4_P2-Unnamed_34
Caption: known lineage markers and previously published datasets (Extended Data Fig. 1e,f and Supplementary Table **3**)  Supplementary Tables 3–10

Genes (7): NPM1, RPL35A, C5AR1, RPL41, TRIP11, ETS1, RPLP1
Column: 41591_2020_799_MOESM3_ESM.xlsx-Supplementary_Table_4_P2-Unnamed_35
Caption: known lineage markers and previously published datasets (Extended Data Fig. 1e,f and Supplementary Table **3**)  Supplementary Tables 3–10

Genes (7): RPL34, ATP5PF, RPLP1, RPL26, IL32, CCDC88A, CDKN1A
Column: 41591_2020_799_MOESM3_ESM.xlsx-Supplementary_Table_4_P2-Unnamed_36
Caption: known lineage markers and previously published datasets (Extended Data Fig. 1e,f and Supplementary Table **3**)  Supplementary Tables 3–10

Genes (5): RPL39, CXCR4, DUSP2, RPL19, SELL
Column: 41591_2020_799_MOESM3_ESM.xlsx-Supplementary_Table_4_P2-Unnamed_37
Caption: known lineage markers and previously published datasets (Extended Data Fig. 1e,f and Supplementary Table **3**)  Supplementary Tables 3–10

Genes (26): KLRD1, APOBEC3A, RPS18, B2M, RPS20, HLA-DQA1, IL1B, HLA-E, IFI6, LYZ, LGALS1, HAVCR2, RPL13A, IFIT3, CD14, ISG15, CCL5, SYK, APLP2, RPS6, ZFP36L2, LRRCC1, MT-CO1, RPS27, HLA-G, RPL6
Column: 41591_2020_799_MOESM3_ESM.xlsx-Supplementary_Table_4_P3-Unnamed_1
Caption: known lineage markers and previously published datasets (Extended Data Fig. 1e,f and Supplementary Table **3**)  Supplementary Tables 3–10

Genes (28): RPS15A, GNLY, JUN, SPON2, MX1, RPS6, IFI44L, HLA-C, C1orf54, CCL3, RPL5, IFI44, LST1, CXCL8, RPS3, RPS18, FGR, S100A8, PRIM1, RPS4X, CCL5, S100A9, S100A6, SYNE2, S100A4, ISG15, APOBEC3A, HOPX
Column: 41591_2020_799_MOESM3_ESM.xlsx-Supplementary_Table_4_P3-Unnamed_2
Caption: known lineage markers and previously published datasets (Extended Data Fig. 1e,f and Supplementary Table **3**)  Supplementary Tables 3–10

Genes (28): IFITM1, PRF1, CXCL8, CALHM6, KLF6, C12orf75, SYNE2, GZMB, S100A8, FOS, RPL30, RNASE2, CIB1, PCSK7, OAS3, RPL32, WARS1, CD52, B2M, IFI6, GZMH, RPLP2, CXCL2, IFIT3, IL32, RPS25, RPL10, RPL23
Column: 41591_2020_799_MOESM3_ESM.xlsx-Supplementary_Table_4_P3-Unnamed_3
Caption: known lineage markers and previously published datasets (Extended Data Fig. 1e,f and Supplementary Table **3**)  Supplementary Tables 3–10

Genes (28): RPLP1, COTL1, ISG15, VCAN, CD38, GNPTAB, RPS21, GZMH, XAF1, FCN1, TPT1, IFIT3, TBC1D1, ANXA1, GNLY, RPS27, RPS15A, RPS25, TAF13, IFI44L, RPL13, HLA-B, RSAD2, NFKBIA, IRF8, SRGN, CCL5, RNF213
Column: 41591_2020_799_MOESM3_ESM.xlsx-Supplementary_Table_4_P3-Unnamed_4
Caption: known lineage markers and previously published datasets (Extended Data Fig. 1e,f and Supplementary Table **3**)  Supplementary Tables 3–10

Genes (29): NFKBIA, GZMB, ITGB1, RPS8, SERF2, IFITM3, RPL34, CCL2, SIK1, GZMA, XAF1, GADD45B, SAMD9, SRGN, S100A4, ETS1, PARP14, FCRL2, RPL4, ZNHIT1, LST1, MT-CO3, RPS12, MX1, S100A12, RGS2, RPL31, RPS18, MAN1A1
Column: 41591_2020_799_MOESM3_ESM.xlsx-Supplementary_Table_4_P3-Unnamed_5
Caption: known lineage markers and previously published datasets (Extended Data Fig. 1e,f and Supplementary Table **3**)  Supplementary Tables 3–10

Genes (30): PTPRCAP, IGFBP7, RNASET2, IFI30, RPS23, RPL31, ZFP36, HLA-A, TNFRSF1B, CXCL10, RPS27A, IER3, RPS21, IFI44L, IFNG, GZMH, H1-2, XAF1, RPL13A, CD14, RAC2, MX1, IFIT3, HLA-DPA1, RPL13, MT-CO2, S100A9, CD52, NKG7, SYNE2
Column: 41591_2020_799_MOESM3_ESM.xlsx-Supplementary_Table_4_P3-Unnamed_6
Caption: known lineage markers and previously published datasets (Extended Data Fig. 1e,f and Supplementary Table **3**)  Supplementary Tables 3–10

Genes (25): IL7R, ARSA, RPLP1, RPL11, EZR, RPS14, PRF1, MX2, SPON2, KLRB1, RPS15A, CST7, SLAMF7, MCUR1, TTC38, PSME2, AIF1, FCGR3A, RPS27A, IFITM3, G0S2, IFI44, JUNB, RPL35A, HLA-DQA1
Column: 41591_2020_799_MOESM3_ESM.xlsx-Supplementary_Table_4_P3-Unnamed_7
Caption: known lineage markers and previously published datasets (Extended Data Fig. 1e,f and Supplementary Table **3**)  Supplementary Tables 3–10

Genes (27): PLSCR1, EIF2AK2, APOBEC3B, ID2, SERPINA1, RPL13A, JUN, IFI27L1, CLIC3, RORA, MNDA, RPS14, RPS13, GZMH, FCGR3A, KLF6, GNLY, RPL15, ENC1, IFITM3, MTSS1, IFI6, EREG, TPRKB, RPS23, RPL3, TMSB4X
Column: 41591_2020_799_MOESM3_ESM.xlsx-Supplementary_Table_4_P3-Unnamed_8
Caption: known lineage markers and previously published datasets (Extended Data Fig. 1e,f and Supplementary Table **3**)  Supplementary Tables 3–10

Genes (26): CXCL3, SELL, RPS12, IFIT3, RPL35A, RSAD2, RPL11, NKG7, TNFAIP3, FGFBP2, ITGAL, S100A6, IFI27L2, C1QA, IFI6, KLRB1, CST3, OFD1, XCL2, JUNB, STAT1, C1QB, OAS3, GZMA, RPL27, RPL4
Column: 41591_2020_799_MOESM3_ESM.xlsx-Supplementary_Table_4_P3-Unnamed_9
Caption: known lineage markers and previously published datasets (Extended Data Fig. 1e,f and Supplementary Table **3**)  Supplementary Tables 3–10

Genes (27): AHNAK, IFIT1, DST, HLA-DRB1, RPL26, MS4A7, MX1, HERC5, GZMA, CXCR4, PLAC8, VCAN, CD160, DUSP1, RPS19, EID2, VNN2, RPL32, FCER1G, CST7, RPL3, RPS27A, FTL, FGFBP2, FCN1, IFI27, RPL34
Column: 41591_2020_799_MOESM3_ESM.xlsx-Supplementary_Table_4_P3-Unnamed_10
Caption: known lineage markers and previously published datasets (Extended Data Fig. 1e,f and Supplementary Table **3**)  Supplementary Tables 3–10

Genes (27): IFIT1, KLF6, RPS14, NLRP3, HMGN1, NAP1L1, RPS29, RPLP2, ISG15, RPS8, KLRG1, LYZ, CD2, CST7, STAT1, RSAD2, GNPTAB, IFI27, IFITM1, APOBEC3A, RPL30, B2M, NKG7, RPL35A, KLRF1, ID2, KLRB1
Column: 41591_2020_799_MOESM3_ESM.xlsx-Supplementary_Table_4_P3-Unnamed_11
Caption: known lineage markers and previously published datasets (Extended Data Fig. 1e,f and Supplementary Table **3**)  Supplementary Tables 3–10

Genes (27): IRF7, TPT1, SAT1, RPLP0, TRIM22, RPS18, ARL4C, SERPINB2, CXCR4, IFI6, FGFBP2, CD69, COXFA4L3, KLRD1, HERC5, RPL34, BRF2, RPL3, PRSS23, TMSB10, TYROBP, RPL13A, ZNHIT6, UBB, HLA-DPA1, PLAC8, CD52
Column: 41591_2020_799_MOESM3_ESM.xlsx-Supplementary_Table_4_P3-Unnamed_12
Caption: known lineage markers and previously published datasets (Extended Data Fig. 1e,f and Supplementary Table **3**)  Supplementary Tables 3–10

Genes (23): TCF7L2, KLRB1, UBC, MT-ND4, CLK1, RPL31, TPT1, LY96, IFI44L, SOD2, RPS27A, CLU, NKG7, RPL35A, RSAD2, PBXIP1, ADGRG1, IFIT1, CCL4, DAPP1, RPLP0, RPS6, CTSW
Column: 41591_2020_799_MOESM3_ESM.xlsx-Supplementary_Table_4_P3-Unnamed_13
Caption: known lineage markers and previously published datasets (Extended Data Fig. 1e,f and Supplementary Table **3**)  Supplementary Tables 3–10

Genes (23): MX1, SLFN5, RPS13, HAP1, CD69, ITGAX, RPL31, RPS21, ANO6, RPL13, EIF2AK2, POMT2, RPL11, CD79B, IFI44L, CD2, PLAUR, ISG20, UBB, TSTD1, GZMB, HLA-B, ADGRG1
Column: 41591_2020_799_MOESM3_ESM.xlsx-Supplementary_Table_4_P3-Unnamed_14
Caption: known lineage markers and previously published datasets (Extended Data Fig. 1e,f and Supplementary Table **3**)  Supplementary Tables 3–10

Genes (22): LGALS3BP, AOAH, ZNF394, SPN, ISG15, SRGN, IFIT2, SAMD9L, IL32, MT-CO1, RGS1, RPS15A, RPLP0, CTSW, RPL35A, ISG20, MNDA, TMSB10, RPS18, RPL5, CXCL1, RPL4
Column: 41591_2020_799_MOESM3_ESM.xlsx-Supplementary_Table_4_P3-Unnamed_15
Caption: known lineage markers and previously published datasets (Extended Data Fig. 1e,f and Supplementary Table **3**)  Supplementary Tables 3–10

Genes (21): GNLY, IL1B, RPS14, RPL13, RPS12, GZMA, RPS8, FGFBP2, DUSP2, MT-ND1, B2M, FLNA, MS4A1, MAF, NAMPT, PARP9, C1QA, FFAR2, TGFBR3, RPLP2, RPS19
Column: 41591_2020_799_MOESM3_ESM.xlsx-Supplementary_Table_4_P3-Unnamed_16
Caption: known lineage markers and previously published datasets (Extended Data Fig. 1e,f and Supplementary Table **3**)  Supplementary Tables 3–10

Genes (19): SIGLEC10, KLRD1, MT-CYB, EFHD2, CD74, CX3CR1, LILRB3, ID2, KLF6, RPS8, IFI27L2, TFRC, CXCL8, RPS15A, RPL34, RPL32, RPS16, CCL4, LIMS1
Column: 41591_2020_799_MOESM3_ESM.xlsx-Supplementary_Table_4_P3-Unnamed_17
Caption: known lineage markers and previously published datasets (Extended Data Fig. 1e,f and Supplementary Table **3**)  Supplementary Tables 3–10

Genes (17): PYHIN1, PARP14, NFKBIZ, RPS8, RPS19, RPL30, GADD45B, MT-ND5, OGT, KIF9, RPL13A, IFIT2, RPS6, TPT1, IFI30, RPS13, CD63
Column: 41591_2020_799_MOESM3_ESM.xlsx-Supplementary_Table_4_P3-Unnamed_18
Caption: known lineage markers and previously published datasets (Extended Data Fig. 1e,f and Supplementary Table **3**)  Supplementary Tables 3–10

Genes (15): FCGR3B, MT2A, CXCR4, RPL19, GBP1, HADHB, RPL11, CCL4, RGS2, IFITM1, RPL31, RPL3, RPLP2, RPL13, S100A6
Column: 41591_2020_799_MOESM3_ESM.xlsx-Supplementary_Table_4_P3-Unnamed_19
Caption: known lineage markers and previously published datasets (Extended Data Fig. 1e,f and Supplementary Table **3**)  Supplementary Tables 3–10

Genes (16): SH2D1B, RHOC, RPL34, LILRA5, LILRA3, NT5C3A, FCRL5, RPS21, RPL35A, TYMP, RPL3, RPS8, PLBD1, TOMM7, RPS13, CD3G
Column: 41591_2020_799_MOESM3_ESM.xlsx-Supplementary_Table_4_P3-Unnamed_20
Caption: known lineage markers and previously published datasets (Extended Data Fig. 1e,f and Supplementary Table **3**)  Supplementary Tables 3–10

Genes (14): RPL19, ESD, RPL27A, PSME2, RPS20, RPL13, IFI44, HLA-DRA, RPS27A, ID1, CDKN1C, MX2, PLAC8, MXI1
Column: 41591_2020_799_MOESM3_ESM.xlsx-Supplementary_Table_4_P3-Unnamed_21
Caption: known lineage markers and previously published datasets (Extended Data Fig. 1e,f and Supplementary Table **3**)  Supplementary Tables 3–10

Genes (15): COXFA4L3, IFITM2, PEX26, C5AR1, RPL27, FCGR3A, RPL4, RPS27A, MARCKS, TMSB4X, H4C3, RPS14, IL7R, HLA-DQB1, TNFSF10
Column: 41591_2020_799_MOESM3_ESM.xlsx-Supplementary_Table_4_P3-Unnamed_22
Caption: known lineage markers and previously published datasets (Extended Data Fig. 1e,f and Supplementary Table **3**)  Supplementary Tables 3–10

Genes (13): SPI1, RPS15A, PTGS2, RPS6, STAT1, GZMK, AHNAK, RPS29, CD74, LY6E, ASH1L, RPL21, RPS5
Column: 41591_2020_799_MOESM3_ESM.xlsx-Supplementary_Table_4_P3-Unnamed_23
Caption: known lineage markers and previously published datasets (Extended Data Fig. 1e,f and Supplementary Table **3**)  Supplementary Tables 3–10

Genes (11): RPL13A, GBP4, RPS6, RPS23, HLA-DRA, CCL3, RPS27, NSMF, S100A4, RPL27, PPP1R15A
Column: 41591_2020_799_MOESM3_ESM.xlsx-Supplementary_Table_4_P3-Unnamed_24
Caption: known lineage markers and previously published datasets (Extended Data Fig. 1e,f and Supplementary Table **3**)  Supplementary Tables 3–10

Genes (12): SLAMF7, SERPINA1, HLA-DMB, RPS19, RPS18, POMT2, RPL27, HLA-DPB1, RPS29, RPL10, RPL4, CD83
Column: 41591_2020_799_MOESM3_ESM.xlsx-Supplementary_Table_4_P3-Unnamed_25
Caption: known lineage markers and previously published datasets (Extended Data Fig. 1e,f and Supplementary Table **3**)  Supplementary Tables 3–10

Genes (13): FAU, HLA-DRB1, HK3, ELP2, BCL2A1, RPS4X, EPSTI1, RPL27A, RPL15, ITGAL, LTB, TPT1, LAP3
Column: 41591_2020_799_MOESM3_ESM.xlsx-Supplementary_Table_4_P3-Unnamed_26
Caption: known lineage markers and previously published datasets (Extended Data Fig. 1e,f and Supplementary Table **3**)  Supplementary Tables 3–10

Genes (12): FTH1, RPL41, RPLP0, GNG2, CPVL, UTRN, RPL37A, IFIT2, RPLP1, IFI44L, RPS25, CMPK2
Column: 41591_2020_799_MOESM3_ESM.xlsx-Supplementary_Table_4_P3-Unnamed_27
Caption: known lineage markers and previously published datasets (Extended Data Fig. 1e,f and Supplementary Table **3**)  Supplementary Tables 3–10

Genes (10): RPL39, TPT1, DUSP10, NCKAP5L, FGL2, TNFAIP3, GZMK, RPL10A, P2RY13, TNF
Column: 41591_2020_799_MOESM3_ESM.xlsx-Supplementary_Table_4_P3-Unnamed_28
Caption: known lineage markers and previously published datasets (Extended Data Fig. 1e,f and Supplementary Table **3**)  Supplementary Tables 3–10

Genes (11): LGALS1, RPS16, RPL28, SLC2A6, RPL19, RPLP1, LEF1, H1-3, RAB20, AQP9, RPS27
Column: 41591_2020_799_MOESM3_ESM.xlsx-Supplementary_Table_4_P3-Unnamed_29
Caption: known lineage markers and previously published datasets (Extended Data Fig. 1e,f and Supplementary Table **3**)  Supplementary Tables 3–10

Genes (10): RPLP1, TRAF3IP3, GPR183, SAT1, RPL37, RETN, RPL21, H3-5, KANSL1L, RPS25
Column: 41591_2020_799_MOESM3_ESM.xlsx-Supplementary_Table_4_P3-Unnamed_30
Caption: known lineage markers and previously published datasets (Extended Data Fig. 1e,f and Supplementary Table **3**)  Supplementary Tables 3–10

Genes (9): RPL31, ARPC3, LTB, RPL41, IL6, RPL7, RGS2, PHF2, RPS3A
Column: 41591_2020_799_MOESM3_ESM.xlsx-Supplementary_Table_4_P3-Unnamed_31
Caption: known lineage markers and previously published datasets (Extended Data Fig. 1e,f and Supplementary Table **3**)  Supplementary Tables 3–10

Genes (5): TCF7, GPR55, ACTG1, GBP4, CTSS
Column: 41591_2020_799_MOESM3_ESM.xlsx-Supplementary_Table_4_P3-Unnamed_32
Caption: known lineage markers and previously published datasets (Extended Data Fig. 1e,f and Supplementary Table **3**)  Supplementary Tables 3–10

Genes (22): RPL9, RPL34, IFI44L, CXCR4, B2M, CLEC12A, IFITM3, MT-CO2, LGALS1, IFI6, CCL5, TPT1, LMNB1, ISG15, FCER1G, RPL13, RPL26, FCGR3A, RPS25, MS4A7, EREG, S100A6
Column: 41591_2020_799_MOESM3_ESM.xlsx-Supplementary_Table_4_P4-Unnamed_1
Caption: known lineage markers and previously published datasets (Extended Data Fig. 1e,f and Supplementary Table **3**)  Supplementary Tables 3–10

Genes (22): IFI6, FTH1, CDKN1C, FGFBP2, TCF7L2, RPL13A, VNN2, XAF1, SLC4A10, CXCL2, CYBB, RPS23, S100A4, RPS16, RPL37A, CALHM6, NKG7, RPL11, RPL27, GBP1, MCM7, MT-ND4
Column: 41591_2020_799_MOESM3_ESM.xlsx-Supplementary_Table_4_P4-Unnamed_2
Caption: known lineage markers and previously published datasets (Extended Data Fig. 1e,f and Supplementary Table **3**)  Supplementary Tables 3–10

Genes (22): RPS16, LTB, LY6E, RPL34, CLSPN, RPS14, TMSB4X, RHOC, SELL, TPT1, MT-CYB, SAT1, KLRB1, CPVL, IFI6, IFI44L, CX3CR1, LAIR2, GZMB, ZFP36, CLEC7A, SLAMF7
Column: 41591_2020_799_MOESM3_ESM.xlsx-Supplementary_Table_4_P4-Unnamed_3
Caption: known lineage markers and previously published datasets (Extended Data Fig. 1e,f and Supplementary Table **3**)  Supplementary Tables 3–10

Genes (23): MT-ND1, RNF213, MYOM2, WARS1, SOD2, DYNLT1, RPS15A, ISG15, LAP3, CD36, RPS14, HMGB1, RPL35A, RPL31, MTSS1, GATM, HLA-DPA1, IFI6, SATB1, CD52, RPS21, MS4A6A, GZMA
Column: 41591_2020_799_MOESM3_ESM.xlsx-Supplementary_Table_4_P4-Unnamed_4
Caption: known lineage markers and previously published datasets (Extended Data Fig. 1e,f and Supplementary Table **3**)  Supplementary Tables 3–10

Genes (22): SAMD9, GIMAP4, SMC2, FOLR3, ITGB1, RPS6, IFITM1, CD83, RPLP1, IFNGR1, CHUK, GNLY, FTL, C1QA, STAT1, RPL30, RPS8, RPL37, B2M, NAP1L1, RPL27, TMSB4X
Column: 41591_2020_799_MOESM3_ESM.xlsx-Supplementary_Table_4_P4-Unnamed_5
Caption: known lineage markers and previously published datasets (Extended Data Fig. 1e,f and Supplementary Table **3**)  Supplementary Tables 3–10

Genes (22): IL32, HLA-B, RPL31, RPS13, SAMD9L, RPL37, NBPF10, RPS25, MX1, RPS19, VIM, CCL3, TNFSF10, MT-CO3, GZMH, NPIPB11, LILRB1, ACTB, RPS15A, RPS12, PCLAF, PHACTR2
Column: 41591_2020_799_MOESM3_ESM.xlsx-Supplementary_Table_4_P4-Unnamed_6
Caption: known lineage markers and previously published datasets (Extended Data Fig. 1e,f and Supplementary Table **3**)  Supplementary Tables 3–10

Genes (21): RPS29, RPL11, IFI27, RPL35A, RPS19, GZMK, RPS11, PDE4B, ANXA1, TMSB4X, APOBEC3A, ISG15, FOS, TYROBP, ST6GAL1, C1QB, CCNA2, FGFBP2, IFITM3, RPLP2, IFIT3
Column: 41591_2020_799_MOESM3_ESM.xlsx-Supplementary_Table_4_P4-Unnamed_7
Caption: known lineage markers and previously published datasets (Extended Data Fig. 1e,f and Supplementary Table **3**)  Supplementary Tables 3–10

Genes (23): RSAD2, RPL19, FGL2, RPS29, EML4, IFITM1, YBX1, IFIT1, MX1, THBS1, IFI44L, VMO1, RPL30, CD3D, RPS13, RPS18, MT-ND3, PRF1, RPL27A, ZMYND19, CSTA, GBP4, MKI67
Column: 41591_2020_799_MOESM3_ESM.xlsx-Supplementary_Table_4_P4-Unnamed_8
Caption: known lineage markers and previously published datasets (Extended Data Fig. 1e,f and Supplementary Table **3**)  Supplementary Tables 3–10

Genes (23): SRGN, STAT1, SMC4, TYMP, IL33R, CD52, KLRD1, XAF1, RPS8, EIF2AK2, TPT1, GBP1, HLA-B, RPL5, GZMH, GZMK, KLRG1, RPL34, MT-ND5, DUSP2, RPS13, LILRA3, ZEB2
Column: 41591_2020_799_MOESM3_ESM.xlsx-Supplementary_Table_4_P4-Unnamed_9
Caption: known lineage markers and previously published datasets (Extended Data Fig. 1e,f and Supplementary Table **3**)  Supplementary Tables 3–10

Genes (22): MYBPC3, RPL30, PLAC8, TNFSF10, LRRC25, RPS25, IER3, UBALD2, TMPO, IFITM1, SPON2, CD3G, GAPDH, RPS29, S100A6, MNDA, RPS15A, RPL13, RPS21, CD74, NUSAP1, IFI44
Column: 41591_2020_799_MOESM3_ESM.xlsx-Supplementary_Table_4_P4-Unnamed_10
Caption: known lineage markers and previously published datasets (Extended Data Fig. 1e,f and Supplementary Table **3**)  Supplementary Tables 3–10

Genes (21): ISG15, TNFSF10, CXCL8, ADGRG1, EIF2AK2, TMSB4X, HINT1, RPL5, TNFAIP3, RPL37, SERPINA1, FCGR3A, SAMD9L, DUT, RPS21, EZR, DUSP2, RPS6, SYNE2, RPL26, NFKBIZ
Column: 41591_2020_799_MOESM3_ESM.xlsx-Supplementary_Table_4_P4-Unnamed_11
Caption: known lineage markers and previously published datasets (Extended Data Fig. 1e,f and Supplementary Table **3**)  Supplementary Tables 3–10

Genes (20): NR4A1, RPS15A, CD14, APOBEC3A, TYMS, CD52, IFI44, MX1, IFITM3, CD8A, RPL31, OAS1, RPL5, G0S2, HLA-DRB1, AIF1, RPS5, RPS20, PABPC1, LGALS1
Column: 41591_2020_799_MOESM3_ESM.xlsx-Supplementary_Table_4_P4-Unnamed_12
Caption: known lineage markers and previously published datasets (Extended Data Fig. 1e,f and Supplementary Table **3**)  Supplementary Tables 3–10

Genes (20): PLAC8, S100A12, CX3CR1, SERPING1, STAT1, BCL2A1, NFKBIA, RPL30, S100A6, MT-ND4L, S100A9, TMPO, RPS20, RPL32, SAMD9, AHNAK, MAFB, FCGR3A, RPS29, RPS6
Column: 41591_2020_799_MOESM3_ESM.xlsx-Supplementary_Table_4_P4-Unnamed_13
Caption: known lineage markers and previously published datasets (Extended Data Fig. 1e,f and Supplementary Table **3**)  Supplementary Tables 3–10

Genes (18): LST1, VCAN, RPS21, HERC6, RPL23, RPL5, IFI44, IL1B, RPL27A, RPS14, APOBEC3B, PTMA, CST7, RPS8, S100A4, HLA-DRA, SIGLEC10, ACTB
Column: 41591_2020_799_MOESM3_ESM.xlsx-Supplementary_Table_4_P4-Unnamed_14
Caption: known lineage markers and previously published datasets (Extended Data Fig. 1e,f and Supplementary Table **3**)  Supplementary Tables 3–10

Paper: PMC7237067 (part 2 of 4)
